Paper: PMC6884706
Gene lists read by software from the paper's tables and supplementary files (Rummagene). Names were converted to human gene symbols, whatever the organism studied; row order is not kept.

Column: mjz082.nxml--Unnamed_0
Caption: and 16 translational regulators such as GNB2L1, PABPC1, PABPC4, and PCBP2 (Figure 1E and **Table 1**)  IDH1-bound factors directly involved in translationRibosomal large subunits (21)RPS3ARPS4XRPS2RPS4LRPS18RPS6RPS8RPS9RPS13RPS23RPS14RPS16RPS11RPS15ARPS24RPS15RPS26RPS17RPSARPS27ARibosomal large subunits (25)RPL4RPL13RPL6RPL7RPLP0RPL7ARPL27ARPL8RPL21RPL14RPL27RPL28RPL24RPL10LRPL13ARPL18ARPL26RPL34RPL23ARPL31RPL19RPL17RPL5RPL35ATranslational initiation & elongation factors (10)EIF4E2EIF4A1EIF2S3XEEF1GEIF2S1EEF2EIF2S2EIF3MEIF3GTranslational regulators (17)PABPC1GAPDHPABPC4DHX9IGF2BP1GIGYF2MOV10GNB2L1PCBP2DDX3XPCBP1YTHDF2TNRC6CAGO2YTHDF1UBA52
Genes (67): RPL10L, RPS11, RPL35A, RPS17, RPS26, RPL27A, TNRC6C, RPL18A, RPL26, RPL14, DHX9, RPLP0, EIF3M, RPL13, EIF3G, RPS23, EIF4E2, RPL24, RPS24, RPL7A, DDX3X, RPL31, RPL21, RPS13, RPS6, EEF2, RPS15A, RPSA, PCBP1, RPL6, GAPDH, RPL23A, IGF2BP1, EEF1G, YTHDF2, RPL7, RPS14, YTHDF1, RPS2, RPS9, RPL28, RACK1, RPS15, RPS16, RPL13A, RPL5, RPL27, UBA52, RPS3A, EIF2S1, RPL8, GIGYF2, PABPC4, RPS18, EIF2S2, RPL19, RPS4X, RPL17, RPS27A, RPS8, RPL4, EIF4A1, AGO2, PCBP2, MOV10, PABPC1, RPL34

Column: supplementary_table_1_mjz082.xlsx-IDH1_bound_proteins-Gene_Symbol
Caption: proteins that specifically bind to IDH1 but not the control GFP protein (Figure 1C; **Supplementary Table S1**)  Click here for additional data file
Genes (265): PHGDH, CACYBP, VDAC3, PKM, ALYREF, YTHDF2, FKBP8, SRSF5, TUBA1C, PSMC6, CTNND1, RPS15, RPL6, FRMD4A, RPL13, RPSA, RPS9, HSP90AA1, ARGLU1, HSPA5, RPS3A, RPL17, RPL14, MYO1C, SFPQ, AKAP12, SEPTIN7, SLC25A3, SRSF6, RPL24, RPL19, HNRNPD, ATP5F1A, MATR3, NAP1L1, CTBP2, N4BP3, DDX17, VIM, INA, SRSF1, RPL28, DDX39B, HCK, MACROH2A1, RPL21, LUC7L, UBA52, CSNK1A1, HNRNPA0, LIMA1, BASP1, HNRNPA1, IDH2, RPS16, RPL26, LUC7L3, EIF2S1, PCBP2, SRSF10, SUB1, ACACA, ETFA, ACTB, NONO, RPL7A, EMD, TUBB6, RPS15A, ATP5F1C, YTHDF1, HSP90AB1, RPS3, RRAS2, RPS24, SPTBN1, ACIN1, L1TD1, RPL27, BANF1, RPS13, TUBB4A, UBAP2L, PLEC, RBMXL1, PARP1, DDX39A, CAD, HNRNPF, PCNT, EWSR1, AKAP8, HSPA8, ACTBL2, PLEKHA7, TRIM71, TUBB, PKP1, SAMM50, TRA2B, RBMXL2, MAP4K4, H3-5, ASS1, HNRNPH1, DDX3X, GNAI2, H1-4, RPS4X, DDX19A, EIF3M, RPS26, RBM17, NPM1, TNRC6C, RPL34, SLC25A1, NUCLEOLIN, PSMC2, DES, RPL5, SLC25A13, YBX3, PKP4, ATP5F1B, YBX1, DDX5, TRIM28, MYO1B, IMMT, FBL, H1-5, ILF2, SCRIB, H4C1, VASP, RPL3, RPL27A, RPS25, HNRNPAB, ACTC1, RPS17, SLC25A4, TIMM50, ALPL, DHX9, DNAJB6, ELAVL1, RPL8, NEFL, RACK1, H1-2, TUBB4B, GAPDH, SRSF2, TJP2, RPS27A, EEF1G, ATXN2L, HNRNPC, ZFP57, SLC7A5, HNRNPA2B1, SUGT1, EIF4A1, RPS18, MARCKSL1, MYBBP1A, MYH9, MOV10, EIF3G, SRRM2, RUVBL2, RPS11, HP, TOP2A, IDH1, UPF1, H2BC14, TJP1, PABPC4, GIGYF2, RPLP0, FYN, DDX21, CTNNA2, SAE1, CGN, H1-1, CHCHD3, PCNA, ZC3H11A, TUBB3, JARID2, MYH10, RPS14, PCBP1, H3C2, RPL7, RPS6, TARDBP, RPL4, CDK1, PABPC1, DNAJA2, SRRM1, KIF23, CTNNB1, RBM14, VDAC2, SERBP1, PHB2, DNAJA1, HNRNPM, HAX1, PTBP1, COBL, EIF2S2, RPL35A, RUVBL1, EP400, PSMC5, RACGAP1, RAN, G3BP2, PCM1, GNB1, AGO2, TUBB2B, CPSF6, SLC25A5, RPL23A, PRPH, MCCC1, TUBA4A, EIF4E2, RPL31, CAPZB, SEPTIN9, DSG2, CORO1C, RPL10L, TWF2, RPL18A, CTNNA1, IGF2BP1, SLC16A1, EEF1A1, NUFIP2, RPS2, ALDOA, RPS23, KIAA1217, ATXN10, NUMA1, RPS8, PSMC4, TRA2A, EEF2, RPL13A, VDAC1, HSPA9, SPTAN1, A2M, SRSF7
